Source: Rummagene, which extracts columns of genes from supplementary tables. Genes are given as human symbols even where the study used another organism, and not in the table's order.

Genes (6): CHEK2, SF3B1, NRAS, KDM6A, TP53, ETV6
Column: BLOODA_ADV-2024-014791-mmc1.pdf-21-ASXL1

Genes (6): EZH2, PDS5B, U2AF1, KIT, CSF3R, SH2B3
Column: BLOODA_ADV-2024-014791-mmc1.pdf-21-ATM

Genes (6): KMT2A, SMC1A, CUX1, PHF6, FLT3, WT1
Column: BLOODA_ADV-2024-014791-mmc1.pdf-21-ATRX

Genes (6): ZRSR2, DDX41, PTEN, KRAS, SMC3, GATA2
Column: BLOODA_ADV-2024-014791-mmc1.pdf-21-BCOR

Genes (5): SRSF2, IDH1, DNMT3A, MPL, PTPN11
Column: BLOODA_ADV-2024-014791-mmc1.pdf-21-BCOR1

Genes (5): SUZ12, NFE2, EED, RUNX1, IKZF1
Column: BLOODA_ADV-2024-014791-mmc1.pdf-21-CBL

Genes (12): SH2B3, NF1, STAG2, MPL, NFE2, SRSF2, TET2, SF3B1, KRAS, PDS5B, KMT2C, RAD21
Column: BLOODA_ADV-2024-014791-mmc1.pdf-24-KMT2C

Paper: PMC11950951
